Paper: PMC12480865
Source: Rummagene, which extracts columns of genes from supplementary tables. Genes are given as human symbols even where the study used another organism, and not in the table's order.

Column: 41598_2025_13154_MOESM3_ESM.xlsx-Sheet2-Overlapping_dysregulated_genes_log2FC_1_0_or_1_0
Genes (37): DIAPH3, RRM2, SMPD3, CENPF, MKI67, PKLR, FASN, MCM3, CYP17A1, VLDLR, FPR1, ELOVL6, S100A11, BMPER, UPK3B, RASA4, MCM5, UHRF1, SULF1, ACACA, CDKN1A, TLCD1, GPR84, MARCO, TKFC, KLHL31, PTPN18, INHBB, CRIP1, SVEP1, GCK, TOP2A, CCNA2, MSMO1, RAB7B, GNAT1, PSTPIP2

Column: 41598_2025_13154_MOESM4_ESM.xlsx-Common_upregulated-Common_upregulated_genes_between_human_NAFLD_and_PA-fed_Zebrafish_model
Genes (129): MKI67, NDNF, GSTO2, PBK, VLDLR, MYH14, RRM2, KCNJ5, CASR, FANCB, CENPI, CGREF1, GAL3ST4, EME1, ADGRG1, PKLR, SVEP1, CMTM4, ALAS2, TOP2A, TTC39A, SHISA4, TYMS, LENG9, CDH6, CYP7A1, ITGB7, SLCO2B1, MLIP, GINS4, DLGAP5, LAMC2, MCM4, CEBPA, RPS6KL1, CDCA5, RRAD, FANCI, KIF23, LTC4S, TICRR, GINS2, LUZP1, SMPD3, SPTBN5, HKDC1, CHTF18, WDR76, AMOT, RPS6KA1, CARD9, GNAT1, TK1, POLD1, CFAP126, CENPN, TLR7, UHRF1, KPNA7, MVP, TTYH1, CD40LG, MARCO, TP73, ADRA2A, KLHDC7A, FOXM1, ANGPTL7, LRP3, TRPM2, NCAPH, TGFBI, PRRG2, CD151, RNH1, TMC4, ESYT3, ABCA2, IQGAP3, TMEM200B, BICDL1, DYDC2, BSPRY, PLEKHM1, ESRP1, COMP, EPHB6, GPNMB, ZBTB7C, RAB7B, ESPL1, SKA3, CYP26A1, KIF2C, DIAPH3, E2F7, EPCAM, CDC20, TDRD1, ESCO2, ROS1, CDKN1A, SLC6A9, CDC45, KIF20A, FASN, KIF15, FBXL18, GCK, E2F8, CHAF1A, MCM5, DCST1, HUNK, LNX1, VPS51, CYFIP2, DTL, ITGB6, NALCN, MCM10, PLEKHG6, KIFC1, LUM, SPC24, MOXD1, ACE2, WSCD2, PLXNB3

Column: 41598_2025_13154_MOESM4_ESM.xlsx-Common_downregulated-Common_upregulated_genes_between_human_NAFLD_and_PA-fed_Zebrafish_model
Genes (20): LRRC15, SYN1, LUZP2, RDH12, RXFP1, SMAD9, CFH, C9, HAMP, TSHR, SYBU, ATP6V1C2, IGFLR1, GRHL1, SPICE1, TRPC3, SUSD5, CETP, SLC30A10, LRP2BP
